Paper: PMC10098039
Gene lists read by software from the paper's tables and supplementary files (Rummagene). Names were converted to human gene symbols, whatever the organism studied; row order is not kept.

Column: pwac037_suppl_supplementary_table_s1.xlsx-RNAseq_EP_EIF4EBP1_KO_vs_WT-Table_S1_Differentially_expressed_genes_DEGs_between_EIF4EBP1-_-_and_EIF4EBP1_hMSCs
Caption: dissect the potential mechanisms by which 4E-BP1 regulates hMSC senescence (Figs. 1O and S2I; **Table S1**)  Click here for additional data file
Genes (64): DNAJC15, TMEM119, PCDH10, EIF4EBP1, CLMN, TNFSF15, ADAMTS15, ADAMTS18, B4GALNT1, TRIM58, MAP3K13, MED18, STRA6, TBX1, ZNF585B, ELFN2, ADGRB3, VGF, MID1IP1, NKX3-2, EDN1, CELF2, S100A6, PLEKHG4B, ANKRD1, SCG2, TNFAIP2, COLEC12, SLC7A14, NPTX1, GDF5, RPL39L, SNTB1, HHIP, CAVIN3, SCUBE3, TMEM121, CPXM1, DDT, PNRC2, TSPOAP1, KLF2, RGS2, HAPLN1, IFITM1, SEPTIN5, RCOR2, IGFBP6, ARMCX6, KIF5A, COL5A3, ZNF300, FAIM2, CACNA1A, CHCHD2, RELN, PTGS1, SNED1, COL6A3, EBF4, GRB14, TIMM23B, MFAP5, CRYAB

Column: pwac037_suppl_supplementary_table_s1.xlsx-RNAseq_EP_EIF4EBP1_KO_vs_WT-Unnamed_1
Caption: dissect the potential mechanisms by which 4E-BP1 regulates hMSC senescence (Figs. 1O and S2I; **Table S1**)  Click here for additional data file
Genes (63): PTGS1, NKX3-2, TBX1, KIF5A, CHCHD2, S100A6, DNAJC15, COLEC12, SNED1, MAP3K13, EIF4EBP1, IFITM1, RPL39L, SLC7A14, ADAMTS18, CACNA1A, ANKRD1, ARMCX6, FAIM2, NPTX1, SCG2, VGF, MFAP5, TNFAIP2, TMEM121, GRB14, ELFN2, MED18, CAVIN3, EBF4, KLF2, RCOR2, PLEKHG4B, TRIM58, TMEM119, CRYAB, GDF5, CPXM1, STRA6, ADGRB3, HAPLN1, TNFSF15, PCDH10, TSPOAP1, RGS2, CLMN, COL5A3, ADAMTS15, IGFBP6, SCUBE3, B4GALNT1, MID1IP1, ZNF585B, DDT, PNRC2, RELN, EDN1, HHIP, CELF2, COL6A3, SNTB1, ZNF300, TIMM23B

Column: pwac037_suppl_supplementary_table_s1.xlsx-RNAseq_LP_EIF4EBP1_KO_vs_WT-DEGs_between_EIF4EBP1-_-_and_EIF4EBP1_hMSCs_at_late_passage_LP_P8
Caption: dissect the potential mechanisms by which 4E-BP1 regulates hMSC senescence (Figs. 1O and S2I; **Table S1**)  Click here for additional data file
Genes (408): FSTL3, NKX3-2, IGFBP5, PPP1R14A, EIF4EBP1, ACTG2, SPRED3, SRPX2, THOC6, SMPD1, CKS2, SPRY4, PRRT3, SYNGR2, SLIT3, LMTK3, GAS2L3, RXRB, JAG1, HPCAL1, NLRX1, PLK3, MAN2B2, HOXB2, KCNG1, OSR1, SCD, EZH2, PDGFA, SOX9, SLC9A7, SMC2, TOR4A, CCND3, MACIR, PCDH18, SSC5D, FOXF2, IGFBP2, KAT6A, PTOV1, SHANK1, TOP2A, PIP4K2C, FBXO2, COL7A1, AJM1, ZNF585B, ASS1, DEK, JADE1, ZFHX4, CENPE, RELN, CEMIP, PRC1, ROR2, SERF1B, CELSR1, MOK, NTRK3, CHPF, MME, HMGN3, CDCA8, TMEM121, PLPP2, HBEGF, ZNF185, SH3BGRL3, PLEKHG4B, ZIC2, POLQ, SYNPO, ALDH5A1, PROSER2, GALNT6, ANPEP, GATA3, MOXD1, ARHGAP11A, ATP2B1, DKK3, INSYN1, GRINA, PCLAF, NF2, IRX2, SEMA3F, CDKN2C, HMGB3, KRT34, ADAMTSL1, NFATC1, HIVEP3, PCSK1N, TRPV2, KLF16, BNC2, PEX5L, SLCO3A1, EEF1A2, MAN1A1, RASD1, IFIT1, SPRY2, PDGFRA, TMEM132B, NEFH, PITX1, CDC42EP2, KISS1, RGMB, GPR153, BEX1, NCAPH, BTN3A1, PTPRU, ODF2L, BUB1B, SYNE2, TIMP1, SIL1, KCNN4, PLXNA4, CEP78, LRIG3, ADAMTS18, FZD8, DCBLD2, PLPPR3, PRDX4, CMTM7, CCND1, PGAP6, CCDC85C, MIS18BP1, ZDHHC24, ENG, CITED4, IPO7, ZNF469, HEPH, AMOT, IGFBP7, CLNS1A, SEZ6L2, TIMP3, NCAPG, TMEM119, PDGFRB, GRK5, ANKRD1, DUT, MN1, BCAR3, PICK1, OXTR, ATF5, NASP, TGFBR3L, KIF11, PIF1, SERPINE1, GLIPR2, NPAS1, SLC22A23, MARCHF4, PLPPR2, FNDC10, FXYD5, FANCA, THBS1, SULF2, LPXN, GJA1, NUSAP1, SACS, CHCHD2, VEGFC, TNFAIP2, APLP1, ARHGAP22, DUSP5, DCHS1, PRRX1, RCN3, CDCP1, NOTCH3, KNL1, PWWP2B, DEPDC1, TUBA4A, CENPF, SPDL1, CAVIN3, PTX3, DUSP6, CKAP2L, PRNP, SH2D3C, LZTS3, CKS1B, GAA, GALNT5, PVR, USP1, NID2, NEK2, TOX2, NUF2, PTPRN2, CACNG7, CNTRL, CDKN1B, ANGPTL4, CERCAM, SPC25, SACK1H, IQGAP3, THBD, ITGB3, KRT19, CDH6, SOX17, DUSP8, CDK1, HAPLN1, RHOB, DENND2A, COL22A1, SHOX2, FBXO41, MYPN, CEP55, KIF20A, TM4SF1, TNFSF15, CACNG8, COLEC12, ARMCX6, BLCAP, PHETA1, HBA2, STC1, CDC25B, TIMELESS, TAGLN3, DOCK10, CPXM1, VSTM4, COL16A1, CACNA1A, CDCA7, TTLL11, NALF1, SPC24, KIF15, PLAT, TMEM47, ADAMTSL5, SERPINB2, B4GALNT1, CLSTN2, ZFYVE28, SMC4, ADAMTS1, NFATC4, MFGE8, PTGIS, KRTAP2-3, PRR7, GPRC5A, MELK, KIF23, FAM111A, COL6A3, ZNF608, NRK, TCEAL7, NPDC1, LTBP3, TNFRSF21, ARHGEF25, CHCHD10, SORL1, MXD3, DUSP4, MAD2L1, ZWINT, TCTA, ARHGAP28, CKB, LMNB1, MYO1D, MSX2, PNPLA3, PLK4, DLGAP5, TPX2, THY1, TROAP, COL3A1, MAPK11, FANCC, CCN2, MAP3K13, PBK, LRIG1, L1CAM, HMGB1, LRP10, SEL1L3, KCNC4, KIF2C, HMGCS1, PODXL, CCNA2, BMF, LCN9, DNAJC15, SERPINE2, FBXL16, KNDC1, WEE1, ADGRG1, SLC6A17, VGF, BUB1, YDJC, CKAP2, PRRT2, LOX, PTPRN, MKI67, CORO2B, CIT, ANP32E, IAH1, CDKN3, MID1IP1, SUGCT, AURKB, FBXL18, CCDC9B, TSPAN10, ANLN, S100A6, USP9X, ST6GAL2, SH3TC2, HMGB2, MFSD1, KIF20B, PKNOX2, KRT18, PLAU, MYBL2, IRS2, PIMREG, GALNT14, TRNP1, SMC3, TMEM158, TNFRSF10D, CDK19, SLFN11, HCN2, ZNF300, BACE2, TFPI2, SERPINB7, TTK, DHFR, MRAS, NPAS2, CXCL12, ELFN2, CCNB2, ABCD1, RPL39L, NALCN, DUSP1, HMGN2, SPAG5, NRG1, LAMC2, ABTB2, TGM2, NCAPD2, TCEAL1, ENC1, ZNF319, EPB41, LAMA4, H2AC6, FNBP1L, ABLIM3, LOXL2, FAM167A, ASPM, NPTX1, TBX1, CRYBG1, CTSZ, MED18, CCNB1, KCNK3

Column: pwac037_suppl_supplementary_table_s1.xlsx-RNAseq_LP_EIF4EBP1_KO_vs_WT-Unnamed_1
Caption: dissect the potential mechanisms by which 4E-BP1 regulates hMSC senescence (Figs. 1O and S2I; **Table S1**)  Click here for additional data file
Genes (410): DNAJC15, CIT, KRT34, FZD8, FBXL16, MAN1A1, ADAMTSL5, RASL10B, CDKN3, MYPN, PLAU, MAN2B2, KIF20B, NF2, CCND1, FAM167A, EPB41, LMNB1, LOX, NPAS1, BNC2, ZIC2, VEGFC, PDGFA, THBS1, ADAMTS1, CCDC85C, TIMP3, KAT6A, NPDC1, TNFAIP2, ZNF319, TMEM121, NPTX1, CEMIP, TCEAL7, SLC6A17, TMEM119, SYNGR2, KCNG1, LRIG1, CDCA8, PLPPR3, ODF2L, EIF4EBP1, MACIR, SEL1L3, PRR7, LMTK3, CLNS1A, LPXN, ARMCX6, GALNT6, DOCK10, CNTRL, KNL1, IPO7, DEPDC1, CELSR1, PNPLA3, HAPLN1, POLQ, KCNN4, ZDHHC24, PLEKHG4B, CEP55, ATP2B1, GPR153, TTK, ANP32E, ST6GAL2, SPAG5, CHCHD2, CDK1, HOXB2, TNFSF15, CENPF, ANKRD1, LAMC2, FANCA, SEZ6L2, PRAG1, BCAR3, COL6A3, PLPP2, LRP10, DHFR, IGFBP5, TMEM47, JAG1, APLP1, PDGFRB, SPRY2, PGAP6, ALDH5A1, ZNF185, SIL1, SPRY4, PLK3, ENC1, NPAS2, CAVIN3, HEPH, CDCA7, SERPINB2, NID2, HMGB2, MN1, PLK4, CACNG7, PCDH18, RELN, PIP4K2C, PVR, TCEAL1, SH3BGRL3, PEX5L, STC1, ADGRG1, NRG1, CERCAM, SUGCT, MID1IP1, DENND2A, SLIT3, CDKN1B, IGFBP7, HBEGF, MYO1D, ZWINT, TBX1, SOX9, ROR2, CCNA2, FAM111A, ENG, NOTCH3, SH2D3C, DCHS1, NUSAP1, ASS1, CCND3, NCAPG, NLRX1, CEP78, TOP2A, NTRK3, HMGCS1, OSR1, SYNPO, ARHGAP28, SH3TC2, DUSP8, MKI67, CXCL12, GALNT5, MOXD1, SORL1, FOXF2, MYBL2, HPCAL1, PDGFRA, DLGAP5, SERPINE1, GLIPR2, LAMA4, CPXM1, S100A6, PTPRU, HMGB1, KISS1, CDH6, SACK1H, PRC1, KIF11, NEK2, DEK, TOR4A, CDKN2C, CKS1B, TTLL11, PROSER2, TIMP1, SULF2, HMGB3, TMEM158, PTPRN, TOX2, GALNT14, WEE1, ARHGEF25, CKB, BMF, FXYD5, PRRT2, CDK19, MSX2, SERPINE2, CCDC9B, TUBA4A, SLC22A23, COL22A1, AMOT, FNBP1L, PODXL, MARCHF4, PIMREG, TM4SF1, THY1, SMC3, FBXO2, TRNP1, ATF5, MAP3K13, SPRED3, COL7A1, SCD, GATA3, PCSK1N, EEF1A2, DUSP1, CACNG8, ANPEP, KCNK3, SLFN11, TSPAN10, KRTAP2-3, AJM1, RXRB, CITED4, SYNE2, VSTM4, TRPV2, KIF23, MAD2L1, USP1, PWWP2B, NEFH, KLF16, PICK1, SLCO3A1, RGMB, TPX2, LZTS3, IGFBP2, ANGPTL4, SERPINB7, ANLN, DUSP5, GAS2L3, SLC9A7, MXD3, MFGE8, CTSZ, MED18, BEX1, RPL39L, LOXL2, ARHGAP11A, RHOB, CENPE, NCAPH, CHCHD10, ABTB2, FNDC10, MME, ZNF300, PRDX4, NFATC1, SMC2, SEMA3F, ARHGAP11B, CACNA1A, BLCAP, MAPK11, ZNF585B, NASP, TROAP, RASD1, KIF2C, KIF20A, SERF1B, HIVEP3, OXTR, BTN3A1, PLXNA4, TMEM132B, EZH2, VGF, CKAP2L, H2AC6, CCN2, FBXO41, PTPRN2, RCN3, NCAPD2, TIMELESS, NFATC4, TCTA, CDC42EP2, COL16A1, ZNF469, SSC5D, SHANK1, THBD, PPP1R14A, MOK, DUSP6, FSTL3, NKX3-2, JADE1, CMTM7, TGFBR3L, DUSP4, KIF15, COLEC12, NALF1, TNFRSF10D, FBXL18, KRT19, CHPF, PRRX1, TAGLN3, PTOV1, PLAT, LRIG3, PRNP, L1CAM, PTX3, MT-CYB, TNFRSF21, SMPD1, DKK3, ARHGAP22, SPDL1, BUB1B, BUB1, PHETA1, ABCD1, HCN2, IRX2, ABLIM3, KCNC4, MIS18BP1, GRK5, CCNB1, CORO2B, SPC24, HBA2, ACTG2, CKS2, NALCN, ITGB3, PITX1, PIF1, ZFHX4, ZNF608, GPRC5A, YDJC, GRINA, CCNB2, SHOX2, ASPM, HMGN3, PRRT3, ADAMTS18, CLSTN2, CDCP1, ADAMTSL1, PTGIS, SMC4, PCLAF, MRAS, TGM2, AURKB, ELFN2, PKNOX2, IQGAP3, SRPX2, FANCC, COL3A1, MFSD1, ZFYVE28, HMGN2, CDC25B, PBK, USP9X, SACS, MELK, DUT, NUF2, BACE2, NRK, B4GALNT1, IRS2, IFIT1, INSYN1, KNDC1, CKAP2, THOC6, GAA, IAH1, SOX17, KRT18, TFPI2, GJA1, LTBP3, DCBLD2, LCN9, SPC25

Column: pwac037_suppl_supplementary_table_s2.xlsx-Protome_EP_EIF4EBP1_KO_vs_WT-Unnamed_2
Caption: in protein levels between EIF4EBP1−/− hMSCs and their WT counterparts (Figs. 3A and S2J; **Table S2**)  Click here for additional data file
Genes (102): SLC20A2, PRDX4, NDUFS4, TOP2A, PTOV1, PTTG1, CRABP2, AFAP1L1, RHOJ, DSG2, DPYSL3, COX7A2L, PRXL2A, SF1, SCO1, C17orf75, AKR1D1, CLNS1A, SORT1, CD9, SERPINE1, ENPP1, SERPINB2, LHPP, PRTFDC1, SCIN, ATP6V1G2, COLEC12, EZR, NFX1, GPRASP2, H1-5, CEP55, JUP, UQCRFS1, UBE2D2, CEP44, CEP89, NDUFA12, ATP5IF1, CASK, PLXNA4, MDK, CAVIN3, PJA1, IRAK1, FKBP11, SORBS2, GABPB1, NQO1, H1-0, UQCRB, FBXL12, LEPROT, NUDT10, UQCRC1, HMGN5, CAVIN2, HMGA2, CRYAB, GOLPH3L, NDRG1, COL8A1, CDH6, USP9X, HSPA1B, AGA, LAMTOR2, SLC17A5, SCUBE3, HAPLN1, MLPH, LAMTOR3, TMEM88, SOX17, RCN3, RPL22L1, CDO1, SPAST, MYLK, NDUFA7, TLE3, KRT7, CHCHD2, GPAT3, ZNF706, CYGB, UQCRQ, IAH1, PCYT2, DENND2B, GOLGA2, LAMTOR5, S100A4, MT-CYB, UQCRC2, TCEAL1, IPO7, S100A6, COL6A3, TMEM179B, AMIGO2
